Source: Rummagene, which extracts columns of genes from supplementary tables. Genes are given as human symbols even where the study used another organism, and not in the table's order.

Genes (8): SLC30A8, PPCDC, CUX2, SELENBP1, CA1, OR7C1, SMIM1, CP
Column: mmc1.docx-0-Gene

Paper: PMC12818309
